Paper: PMC1599745
Source: Rummagene, which extracts columns of genes from supplementary tables. Genes are given as human symbols even where the study used another organism, and not in the table's order.

Column: 1742-4690-3-66.nxml--Gene_ID
Caption: and those with relevance to T cell or HIV biology are listed in Table **1**  Genes relevant to HIV or T cell biologyAPOBEC3BCCL3EGR1,2HIVEP3IL7RTNFSF4DEFA1S100A8, 9, 12CD25, 69, 96DUSP4,5,6,10PMAIP1TNFRSF9LKLFLIME1GILZ
Genes (11): APOBEC3B CCL3 DEFA1 HIVEP3 IL7R KLF2 LIME1 PMAIP1 TNFRSF9 TNFSF4 TSC22D3
